Gene lists read by software from the paper's tables and supplementary files (Rummagene). Names were converted to human gene symbols, whatever the organism studied; row order is not kept.

Genes (294): A1BG A2M ABI3BP ADAMTS13 ADIPOQ AFM AGT AHSG ALDOA ALDOB AMBP ANG ANGPTL3 ANPEP APCS APMAP APOA1 APOA2 APOA4 APOA5 APOB APOC1 APOC2 APOC3 APOC4 APOD APOE APOF APOH APOL1 APOM APP ARG1 ATRN AZGP1 B2M BCHE BLMH BTAF1 BTD C1QA C1QB C1QC C1R C1RL C1S C1orf56 C2 C3 C4A C4B C4BPA C4BPB C5 C6 C7 C8A C8B C8G C9 CA1 CA2 CAMP CASP14 CAT CCL14 CD14 CD44 CD5L CDH13 CDH5 CES1 CETP CFB CFD CFH CFHR1 CFHR2 CFHR3 CFHR4 CFHR5 CFI CFP CHL1 CLASP1 CLEC3B CLU CNDP1 COL6A3 COL6A6 COLEC11 COMP CP CPB2 CPN1 CPN2 CRISP3 CRP CRTAC1 CSF1R CST3 CSTA CTBS CTSD CTSG DBH DPP4 DSC1 DSG1 DSP ECM1 EFEMP1 ELANE ENO1 ENPP2 ERN1 F10 F11 F12 F13A1 F13B F2 F5 F7 F9 FAH FAP FBLN1 FCGBP FCGR3A FCN2 FCN3 FERMT3 FETUB FGA FGB FGG FLNA FN1 GAPDH GC GGH GLIPR2 GP1BA GP5 GPLD1 GPX3 H4C1 HABP2 HBA1 HBB HBD HGFAC HP HPR HPX HRG HSPA5 HSPB1 HSPG2 ICAM1 IGF1 IGF2 IGFALS IGFBP1 IGFBP2 IGFBP3 IGFBP4 IGFBP6 IGLL1 IL1RAP INHBC ITIH1 ITIH2 ITIH3 ITIH4 JCHAIN JUP KLKB1 KNG1 LAMP2 LBP LCAT LCN2 LCP1 LDHB LEPR LGALS3BP LGALS7 LOC102723407 LOC102724971 LPA LRG1 LTBP1 LTF LUM LYVE1 LYZ MAN1A1 MASP1 MASP2 MBL2 MMP9 MMRN1 MST1 MUC5B NID1 NRP1 OLFM1 ORM1 ORM2 PCOLCE PCYOX1 PEPD PF4 PF4V1 PFN1 PGLYRP2 PI16 PIGR PLA2G7 PLG PLTP PLXDC2 PON1 PON3 PPBP PPIA PRG2 PRG4 PROC PROS1 PROZ PRSS3 PRTN3 PTGDS PTPRJ PZP QSOX1 RARRES2 RBP4 RNASE1 RNASE4 S100A8 S100A9 SAA1 SAA2 SAA4 SBSN SELENOP SELL SERPINA1 SERPINA10 SERPINA3 SERPINA4 SERPINA5 SERPINA6 SERPINA7 SERPINB3 SERPINC1 SERPIND1 SERPINF1 SERPINF2 SERPING1 SHBG SOD3 SPARC SPP2 SRGN TAGLN2 TF TFPI TFRC TGFB1 TGFBI TGM3 THBS4 TIMP1 TLN1 TMSB4X TNC TNXB TTN TTR TXN UBR4 UMOD VASN VCAM1 VCL VNN1 VTN VWF YWHAZ
Column: 41598_2025_6272_MOESM2_ESM.xlsx-Supplemental_Table_S1-Unnamed_1

Genes (80): A1BG AFM AGT AHSG APCS APOA1 APOA4 APOB APOC1 APOC3 APOD APOE APOH APP AZGP1 BTD C1QB C1R C1S C2 C3 C4B C4BPA C5 C8B CA1 CA2 CFB CFH CFHR3 CFP CLU COL6A6 CP CPN2 CSTA CTBS CTSG ECM1 ELANE ENO1 F10 F12 F2 F7 FCN2 FGA GC HBB HBD HPX HSPB1 ICAM1 ITIH2 ITIH4 JUP LAMP2 LGALS7 LOC102724971 LRG1 LTF ORM1 ORM2 PLG PLTP PPBP PROC PRSS3 QSOX1 RBP4 SERPINA1 SERPINC1 SERPINF2 SERPING1 TF TFPI TGM3 TTR VCL VTN
Column: 41598_2025_6272_MOESM2_ESM.xlsx-Supplemental_Table_S3-Supplemental_table_S3_Multiomics_data

Genes (110): AFM AHSG AMBP APOA2 APOA4 APOC3 APOD APOE APOH BCHE BLMH BTD C1QC C1R C4A C4B C4BPA C4BPB C5 C7 C8G CCL14 CD44 CD5L CES1 CFH CFHR1 CFHR2 CFHR3 CFHR4 CFHR5 CFI CFP CLASP1 CLEC3B CLU COMP CPB2 CTBS DSC1 DSG1 ECM1 EFEMP1 ENO1 F12 F13A1 F13B F5 F7 FERMT3 GC GGH GLIPR2 GP5 HABP2 HBA1 HBB HBD HGFAC HPX HRG HSPA5 HSPB1 ICAM1 IGFALS IGFBP1 IGFBP4 ITIH1 ITIH2 ITIH4 JCHAIN KNG1 LAMP2 LCP1 LGALS7 LTF LUM LYVE1 MASP1 MASP2 MST1 MUC5B NID1 ORM2 PCYOX1 PI16 PLA2G7 PLG PROC PROZ PRSS3 PTGDS RARRES2 RBP4 RNASE4 SBSN SERPINA10 SERPINA4 SERPINA6 SERPINB3 SERPINF2 SHBG SOD3 TF TMSB4X TTR TXN VCL VTN YWHAZ
Column: 41598_2025_6272_MOESM2_ESM.xlsx-Supplemental_Table_S3-Unnamed_1

Paper: PMC12216020
